Paper: PMC13678273
Gene lists read by software from the paper's tables and supplementary files (Rummagene). Names were converted to human gene symbols, whatever the organism studied; row order is not kept.

Column: v1.xml-TABLE_3-Gene
Genes (24): S100A6, COX6C, NDUFAB1, LMO7, SLC25A3, ACTA2, SLC25A11, BDH1, AKR1C3, MYBPH, COXFA4, PPL, NDUFB3, TPPP3, NDUFS1, NDUFA9, COQ10A, PHKA1, NDUFA10, COX7C, ATP5MC3, FTL, ADSS1, SLC25A4

Column: v1.xml-TABLE_4-Gene
Genes (21): S100A6, ATP5MC3, F13A1, MYH8, FBP2, ACTA2, RTN3, ENO2, LUM, PTPN11, PHKG1, MVP, TPSAB1, MAP1B, PHKA1, AKR1C3, S100A11, ADSS1, MYBPH, FTL, EEF1A1

Column: PRCA-20-e70060-s001.docx-0-Gene
Genes (88): SDHA, OGDH, SUCLA2, COXFA4, ADSS1, DLAT, MT-ND1, NDUFB9, CSTB, VDAC3, HPRT1, C1S, GOT2, NDUFS5, AKR1B15, PDIA6, CYCS, NDUFAB1, NNT, PPL, NDUFB7, DHRS7, NDUFS1, UQCRC2, CKMT2, SLC25A3, COX7C, DDAH1, NDUFB3, COX7A1, MT-ND2, SLC25A4, NDUFA6, SDHB, NDUFA8, NDUFS7, MT-CO2, NDUFA10, F13A1, NDUFB5, COX6C, ATP5F1B, DCD, PHKA1, DECR1, PYGL, FTL, CYC1, DCUN1D5, UQCRFS1, PYGM, ASPN, ANKRD2, NDUFB8, LMO7, CS, NES, APOO, ACTA2, ATP5MC3, UQCRC1, SH3BGRL, S100A6, UQCRQ, NDUFA9, NDUFV1, ATP5F1A, TPPP3, NDUFB11, PHKG1, BDH1, NIPSNAP2, FAM162A, NDUFA7, SLC25A11, AKR1C3, XIRP2, MT-ATP6, UCHL1, SLC25A12, ATP5MF, MYBPH, MVP, MICOS10, IDH2, DLD, COX4I1, COQ10A

Column: PRCA-20-e70060-s001.docx-2-Unnamed_1
Genes (7): ENO2, TPSAB1, EEF1A1, AKR1C3, FBP2, S100A6, ADSS1
